Paper: PMC13639996
Source: Rummagene, which extracts columns of genes from supplementary tables. Genes are given as human symbols even where the study used another organism, and not in the table's order.

Column: v1.xml-Table_1-Molecule
Genes (8): CD274, DLAT, FDX1, GPX4, IRF1, LIAS, SLC31A1, STAT1
